Paper: PMC13811929 (part 2 of 2)
Source: Rummagene, which extracts columns of genes from supplementary tables. Genes are given as human symbols even where the study used another organism, and not in the table's order.

Column: Table_2.xlsx-depleted_proteins-Depleted_protein_levels; Table_2.xlsx-outlier_evidence-Outlier_Evidence
Genes (11): C12orf57, C2, C4A, C7, LZTR1, MRAS, NRAS, PTPN11, RIT1, SOS1, SOS2

Column: Table_2.xlsx-MAPlot_data-Unnamed_16
Genes (2109): A1BG, A2M, A2ML1, A4GALT, AARS1, ABCA2, ABHD14A, ABI2, ABI3BP, ACAN, ACE, ACHE, ACLY, ACO2, ACOX1, ACP1, ACP2, ACTB, ACTC1, ACTN1, ACTN4, ACTR2, ACTR3, ACVR1, ACVR1B, ACVR2B, ACYP1, ACYP2, ADA2, ADAM10, ADAM11, ADAM15, ADAM17, ADAM22, ADAM23, ADAM28, ADAM9, ADAMDEC1, ADAMTS1, ADAMTS16, ADAMTS2, ADAMTS4, ADAMTS8, ADAMTSL2, ADAMTSL3, ADCYAP1, ADCYAP1R1, ADD2, ADGRA3, ADGRB1, ADGRB2, ADGRB3, ADGRE5, ADGRL1, ADGRL2, ADGRL3, ADH5, ADIPOQ, ADIRF, ADISSP, ADM, AEBP1, AFM, AGA, AGRN, AGT, AHCY, AHNAK, AHSG, AIF1, AJAP1, AK1, AK2, AKAP12, AKR1A1, AKR1B1, ALAD, ALB, ALCAM, ALDH1A1, ALDH9A1, ALDOA, ALDOB, ALDOC, ALOX12B, ALPL, AMBP, AMPH, AMY1B, ANG, ANGPT2, ANGPTL1, ANGPTL2, ANGPTL4, ANGPTL7, ANK1, ANK2, ANP32A, ANPEP, ANTXR1, ANXA1, ANXA11, ANXA2, ANXA3, ANXA4, ANXA5, ANXA6, ANXA7, ANXA8, AOC3, AP1B1, AP2A1, AP2B1, APCS, APEH, APEX1, APLP1, APLP2, APMAP, APOA1, APOA2, APOA4, APOB, APOC2, APOC3, APOD, APOE, APOF, APOH, APOL1, APOM, APP, AQP4, ARF3, ARG1, ARHGAP1, ARHGDIA, ARHGDIB, ARHGEF1, ARMH4, ARPC1B, ARPC2, ARPC4, ARPC5, ARSA, ARSB, ARSG, ART3, ASAH1, ASGR2, ASPH, ASPRV1, ASRGL1, ASS1, ASTN1, ASTN2, ATF6B, ATIC, ATOX1, ATP1A1, ATP1A2, ATP1A3, ATP1B1, ATP1B2, ATP1B3, ATP2B2, ATP5F1A, ATP5F1B, ATP5MC1, ATP6AP1, ATP6AP2, ATP6V1A, ATP6V1B2, ATP6V1E1, ATRN, ATRNL1, AVP, AXL, AZGP1, AZU1, B2M, B3GALNT1, B3GNT2, B3GNT7, B3GNT8, B3GNT9, B4GALNT1, B4GALNT4, B4GALT1, B4GALT3, B4GAT1, BACE1, BAMBI, BASP1, BCAM, BCAN, BCAP31, BCHE, BDNF, BGN, BIN1, BIN2, BLMH, BLVRA, BLVRB, BMP1, BMP6, BMPR2, BOC, BPGM, BPI, BPNT2, BPTF, BRINP1, BSG, BST1, BTD, BTN2A1, BTN3A3, C11orf87, C16orf89, C1QA, C1QB, C1QBP, C1QC, C1QL1, C1QL2, C1QL3, C1QTNF1, C1QTNF3, C1QTNF4, C1QTNF5, C1R, C1RL, C1S, C2, C3, C4A, C4BPA, C4BPB, C4orf54, C5, C6, C7, C8A, C8B, C8G, C9, CA1, CA10, CA11, CA2, CA3, CA4, CAB39, CACHD1, CACNA2D1, CACNA2D2, CACNA2D3, CACYBP, CADM1, CADM2, CADM3, CADM4, CALB1, CALB2, CALM1, CALML3, CALML5, CALR, CALU, CALY, CAMK2A, CAMK2B, CAMK2D, CAMK4, CAMP, CANT1, CANX, CAP1, CAPG, CAPN1, CAPN11, CAPN2, CAPNS1, CAPZA1, CAPZA2, CAPZB, CARTPT, CASP14, CAST, CAT, CBLN1, CBLN2, CBLN3, CBLN4, CBR1, CBX1, CBX3, CCDC126, CCER2, CCK, CCL14, CCL16, CCL2, CCN2, CCN3, CCT5, CCT6A, CCT7, CCT8, CD109, CD14, CD163, CD177, CD200, CD209, CD248, CD27, CD276, CD300LF, CD302, CD320, CD33, CD44, CD46, CD48, CD55, CD58, CD59, CD5L, CD74, CD84, CD8A, CD9, CD93, CD99, CD99L2, CDA, CDC37, CDC42, CDH1, CDH10, CDH11, CDH13, CDH15, CDH2, CDH20, CDH22, CDH23, CDH3, CDH4, CDH5, CDH6, CDH7, CDH8, CDH9, CDHR5, CDSN, CDV3, CEACAM1, CEACAM6, CEL, CELSR2, CEMIP, CEND1, CETP, CFB, CFD, CFH, CFHR1, CFHR2, CFHR3, CFHR4, CFHR5, CFI, CFL1, CFP, CGA, CGREF1, CHAD, CHGA, CHGB, CHI3L1, CHI3L2, CHID1, CHIT1, CHL1, CHMP4B, CHPF, CHRD, CHRDL1, CHST10, CHST12, CHST14, CHST15, CHST3, CHST8, CILP, CKAP4, CKB, CKMT1A, CLEC11A, CLEC14A, CLEC3B, CLIC1, CLIC4, CLIC6, CLMP, CLN5, CLSTN1, CLSTN2, CLSTN3, CLTC, CLU, CLUL1, CMPK1, CNDP1, CNDP2, CNPY2, CNPY3, CNR1, CNTFR, CNTN1, CNTN2, CNTN3, CNTN4, CNTN5, CNTN6, CNTNAP2, CNTNAP3, CNTNAP4, CNTNAP5, COCH, COL11A1, COL11A2, COL12A1, COL14A1, COL15A1, COL16A1, COL18A1, COL1A1, COL1A2, COL21A1, COL28A1, COL2A1, COL3A1, COL4A1, COL4A2, COL5A1, COL5A2, COL5A3, COL6A1, COL6A2, COL6A3, COLEC11, COLEC12, COMP, COPB2, COPE, CORO1A, CORO1B, CORO1C, COTL1, COX6B1, CP, CPA4, CPAMD8, CPB1, CPB2, CPD, CPE, CPLX2, CPM, CPN1, CPN2, CPNE1, CPPED1, CPQ, CPVL, CPXM1, CPXM2, CR1, CRB2, CREG1, CRELD1, CRELD2, CRHBP, CRIM1, CRIP1, CRISP2, CRISP3, CRK, CRKL, CRP, CRTAC1, CRYM, CRYZ, CSE1L, CSF1, CSF1R, CSF2RA, CSMD2, CSPG4, CSPG5, CSRP1, CST1, CST3, CST4, CST6, CSTA, CSTB, CTBS, CTHRC1, CTSA, CTSB, CTSC, CTSD, CTSF, CTSG, CTSH, CTSL, CTSO, CTSS, CTSV, CTSZ, CUTA, CX3CL1, CXADR, CXCL10, CXCL12, CXCL16, CYB5A, CYCS, CYRIB, CYTL1, DAG1, DARS1, DBH, DBI, DBNL, DCBLD1, DCBLD2, DCC, DCD, DCHS1, DCK, DCN, DCPS, DCTN1, DCXR, DDAH1, DDAH2, DDB1, DDI2, DDOST, DDR1, DDR2, DDT, DDX17, DDX39B, DEFA1, DEFB1, DES, DGCR2, DHX15, DIAPH1, DIPK1C, DIPK2B, DKK3, DLD, DLK2, DLST, DMKN, DNAJA2, DNAJB11, DNAJB2, DNAJC3, DNAJC8, DNASE1, DNASE2, DNER, DNM1, DPEP2, DPP10, DPP3, DPP4, DPP6, DPP7, DPT, DPYSL2, DRAXIN, DSC1, DSC2, DSC3, DSCAM, DSCAML1, DSG1, DSG2, DSP, DSTN, DYNC1H1, DYNLL1, DYNLL2, EBI3, ECI1, ECM1, ECM2, ECRG4, EDIL3, EDN3, EEA1, EEF1A1, EEF1B2, EEF1G, EEF2, EFCAB14, EFEMP1, EFEMP2, EFHD2, EFNA1, EFNA5, EFNB1, EFNB2, EFNB3, EGFLAM, EGFR, EHD1, EHD2, EIF3B, EIF3CL, EIF3L, EIF4A1, EIF4B, EIF4G1, EIF5A, EIF6, ELOB, EMILIN1, EMILIN2, EMILIN3, ENDOD1, ENG, ENO1, ENO2, ENOPH1, ENPP1, ENPP2, ENPP4, ENPP5, ENPP6, ENTPD6, EPB41, EPB41L2, EPB41L3, EPDR1, EPHA10, EPHA2, EPHA4, EPHA5, EPHA6, EPHA7, EPHB2, EPHB3, EPHB4, EPHB6, EPPK1, ERAP1, ERAP2, ERBB2, ERBB3, ERBB4, ERO1A, ERP29, ERP44, ESAM, ESD, ESM1, EVL, EVPL, EWSR1, EXT1, EXT2, EXTL2, EXTL3, EZR, F10, F11, F12, F13A1, F13B, F2, F3, F5, F9, FABP3, FABP4, FABP5, FABP6, FABP7, FAH, FAIM2, FAM171A1, FAM20A, FAM20B, FAM20C, FAM234B, FAM3A, FAM3B, FAM3C, FAP, FASN, FAT1, FAT2, FBLN1, FBLN2, FBLN5, FBLN7, FBN1, FBN2, FBP1, FCGBP, FCN3, FDPS, FERMT3, FETUB, FGA, FGB, FGFBP2, FGFR1, FGFR2, FGFR3, FGG, FGL1, FGL2, FH, FHL1, FIBIN, FJX1, FKBP1A, FKBP2, FKBP4, FKBP7, FLG, FLG2, FLII, FLNA, FLNB, FLNC, FLRT1, FLRT2, FLRT3, FLT4, FMOD, FN1, FNBP1, FNDC1, FNDC4, FOLH1, FOLR1, FOLR2, FOLR3, FRAS1, FREM2, FRRS1, FRRS1L, FRZB, FSCN1, FSTL1, FSTL3, FSTL4, FSTL5, FTH1, FTL, FUCA1, FUCA2, FXYD1, FXYD6, FZD1, FZD7, FZD9, G6PD, GAA, GABARAP, GABARAPL1, GABARAPL2, GABBR1, GALC, GALM, GALNS, GALNT1, GALNT10, GALNT11, GALNT13, GALNT16, GALNT17, GALNT18, GALNT2, GALNT4, GALNT5, GALNT6, GALNT7, GANAB, GAP43, GAPDH, GAPDHS, GAS6, GASK1A, GASK1B, GBA1, GBP1, GC, GCSH, GDA, GDF11, GDF15, GDI1, GDI2, GFAP, GFRA1, GFRA2, GFRA3, GGCT, GGH, GGT5, GGT7, GIMAP4, GLA, GLDN, GLG1, GLO1, GLOD4, GLRX, GLUD1, GLUL, GM2A, GMFB, GMFG, GNAI2, GNB1, GNB2, GNPDA1, GNPDA2, GNPTG, GNS, GOLIM4, GOLM1, GOLM2, GOT1, GOT2, GP1BA, GPC1, GPC4, GPC6, GPI, GPLD1, GPNMB, GPR180, GPR37, GPR37L1, GPRIN1, GPX3, GRB2, GRIA2, GRIA4, GRN, GSDMA, GSN, GSR, GSS, GSTM1, GSTM3, GSTO1, GSTP1, GUSB, GYG1, GZMK, H1-10, H1-2, H1-3, H1-4, H1-5, H2AC20, H2AC21, H2BC12, H3C15, H4C1, H6PD, HAAO, HABP2, HAGH, HAL, HAPLN1, HAPLN2, HAPLN4, HARS1, HAVCR2, HBEGF, HCK, HCLS1, HDGF, HDGFL3, HDHD2, HEBP2, HEG1, HEPACAM, HEXA, HEXB, HGFAC, HHIP, HLA-A, HLA-B, HLA-C, HLA-DPA1, HLA-DPB1, HLA-DRA, HLA-DRB1, HLA-E, HMCN1, HMGA1, HMGB1, HMGB2, HMGN1, HMOX1, HMOX2, HNRNPA1L3, HNRNPA2B1, HNRNPAB, HNRNPC, HNRNPD, HNRNPDL, HNRNPF, HNRNPH1, HNRNPK, HNRNPL, HNRNPM, HNRNPR, HNRNPU, HNRNPUL2, HP, HPRT1, HPX, HRG, HS6ST1, HS6ST3, HSD17B4, HSP90AA1, HSP90AB1, HSP90B1, HSPA13, HSPA1A, HSPA2, HSPA4, HSPA4L, HSPA5, HSPA8, HSPA9, HSPB1, HSPD1, HSPE1, HSPG2, HSPH1, HTRA1, HYI, HYOU1, ICAM1, ICAM2, ICAM3, ICAM5, ICOSLG, IDE, IDH1, IDS, IDUA, IFI16, IFI30, IFIT1, IFIT3, IFNAR1, IFNAR2, IGF1, IGF2, IGF2R, IGFALS, IGFBP1, IGFBP2, IGFBP3, IGFBP4, IGFBP5, IGFBP6, IGFBP7, IGFBPL1, IGLON5, IL18BP, IL1R2, IL1RAP, IL1RAPL1, IL1RN, IL36G, IL6R, IL6ST, ILF2, ILF3, INA, INAFM1, INHBA, IQGAP1, ISG15, ISYNA1, ITGAM, ITGB1, ITGB2, ITGB4, ITGBL1, ITIH1, ITIH2, ITIH3, ITIH4, ITIH5, ITM2B, ITM2C, IVL, JAG1, JAG2, JAM2, JAM3, JAML, JPT1, JUP, KARS1, KCNMA1, KCTD12, KDR, KHSRP, KIAA0319, KIAA0319L, KIAA1549L, KIF20B, KIF5B, KIT, KLK10, KLK11, KLK6, KLK7, KLK9, KLKB1, KNG1, KPRP, KREMEN1, L1CAM, LAMA1, LAMA2, LAMA4, LAMA5, LAMB1, LAMB2, LAMC1, LAMC3, LAMP1, LAMP2, LAMP5, LAMTOR3, LAP3, LASP1, LAYN, LBP, LCAT, LCN1, LCN2, LCP1, LDHA, LDHB, LDLR, LDLRAD2, LDLRAD3, LECT2, LFNG, LGALS1, LGALS3, LGALS3BP, LGALS7, LGI1, LGMN, LHPP, LIFR, LMAN1, LMAN2, LMAN2L, LMNA, LMNB1, LMNB2, LNPEP, LOXL1, LOXL3, LPA, LPL, LRFN5, LRG1, LRP1, LRP11, LRP1B, LRP2, LRP4, LRP8, LRPAP1, LRRC4, LRRC4B, LRRC4C, LRRFIP1, LRRN1, LRRTM2, LRTM2, LSAMP, LSM2, LSP1, LSR, LTA4H, LTBP1, LTBP2, LTBP3, LTBP4, LTF, LUM, LUZP2, LXN, LY6E, LY6H, LY75, LY86, LY96, LYNX1, LYPD1, LYVE1, LYZ, MACROH2A1, MAG, MAMDC2, MAN1A1, MAN1A2, MAN1B1, MAN1C1, MAN2A1, MAN2A2, MAN2B1, MAN2B2, MANBA, MANEA, MANEAL, MANF, MANSC1, MAP1A, MAP1B, MAP1LC3B2, MAP2, MAP2K1, MAP4, MAP6, MAPK1, MAPK14, MAPRE1, MAPT, MARCKS, MARCO, MASP1, MAT2A, MATN2, MATN3, MATR3, MB, MBL2, MCAM, MCFD2, MDGA1, MDGA2, MDH1, MDH2, MDK, ME1, MEGF10, MEGF8, MEGF9, MELTF, MEPE, MERTK, MESD, MET, METAP2, METRN, METRNL, MFAP2, MFAP4, MFAP5, MFRP, MGAT1, MGAT2, MGAT3, MGAT4A, MGAT5, MGP, MIA, MIA3, MIEN1, MIF, MILR1, MINPP1, MLEC, MME, MMP14, MMP15, MMP17, MMP19, MMP2, MMP3, MMP8, MMP9, MMRN1, MMRN2, MNDA, MOG, MPO, MPP1, MPZ, MPZL1, MRC1, MRC2, MSLN, MSN, MST1, MSTN, MT1E, MT2A, MT3, MTAP, MTPN, MUC19, MUCL1, MVP, MX1, MXRA7, MXRA8, MYDGF, MYH14, MYH9, MYL12B, MYL6, MYLK, MYO1F, MYOC, MYRF, MZB1, NACA, NAGA, NAGK, NAGLU, NAGPA, NAMPT, NAP1L4, NAPA, NAXE, NBL1, NCAM1, NCAM2, NCAN, NCCRP1, NCF2, NCF4, NCSTN, NDNF, NDRG2, NDRG4, NDST1, NDST2, NECTIN1, NECTIN2, NECTIN3, NEFL, NEFM, NEGR1, NELL1, NELL2, NENF, NEO1, NETO1, NEU1, NFASC, NGFR, NHERF1, NHLRC3, NICOL1, NID1, NID2, NIF3L1, NIPSNAP3A, NIT2, NLGN1, NLGN2, NLGN3, NLGN4X, NME1, NME2, NME3, NOMO3, NOTCH1, NOTCH2, NOTCH2NLB, NOTCH3, NPC1, NPC2, NPDC1, NPEPPS, NPM1, NPPA, NPPC, NPTN, NPTX1, NPTX2, NPTXR, NPY, NQO2, NRCAM, NRDC, NRG3, NRN1, NRP1, NRP2, NRSN2, NRXN1, NRXN2, NRXN3, NSF, NSFL1C, NSG1, NT5C3A, NT5E, NTM, NTNG1, NTNG2, NTRK2, NTRK3, NUCB1, NUCB2, NUCKS1, NUCLEOLIN, NUDC, NUDT3, NUDT5, NUTF2, NXPH1, NXPH3, OAF, OBP2A, OBP2B, OGN, OLA1, OLFM1, OLFM2, OLFM3, OLFM4, OLFML1, OLFML2A, OLFML2B, OLFML3, OLR1, OMD, OMG, OPALIN, OPCML, ORM1, ORM2, OS9, OSMR, OTUB1, OXR1, OXSR1, OXT, P4HB, PA2G4, PABPC1, PACSIN1, PADI4, PAFAH1B3, PAICS, PALM, PAM, PAMR1, PAPLN, PAPPA2, PARK7, PARP1, PBXIP1, PCBP1, PCBP2, PCDH1, PCDH10, PCDH12, PCDH17, PCDH7, PCDH8, PCDH9, PCDHA11, PCDHAC2, PCDHB15, PCDHGA11, PCDHGA4, PCDHGC3, PCDHGC5, PCMT1, PCOLCE, PCP4, PCSK1, PCSK1N, PCSK2, PCSK6, PCSK9, PCYOX1, PDCD1LG2, PDCD5, PDCD6IP, PDGFA, PDGFB, PDGFD, PDGFRA, PDGFRB, PDGFRL, PDIA3, PDIA4, PDIA6, PDXK, PDYN, PEA15, PEBP1, PEBP4, PECAM1, PENK, PEPD, PF4, PFKL, PFN1, PFN2, PGAM1, PGD, PGK1, PGLS, PGLYRP1, PGLYRP2, PGM1, PGM2, PGRMC1, PI16, PIGR, PIK3IP1, PIP, PITHD1, PITPNA, PKDCC, PKM, PKP1, PLA1A, PLA2G15, PLA2R1, PLAUR, PLBD1, PLBD2, PLD3, PLD4, PLEC, PLEK, PLEKHB1, PLG, PLOD1, PLOD2, PLOD3, PLS3, PLTP, PLXDC1, PLXDC2, PLXNA1, PLXNA2, PLXNA4, PLXNB1, PLXNB2, PLXNB3, PLXND1, PMCH, PMP2, PNN, PNOC, PNP, PODN, PODXL2, POF1B, POFUT2, POFUT4, POMC, POMGNT1, PON1, POSTN, PPA1, PPBP, PPIA, PPIB, PPIC, PPIF, PPL, PPM1L, PPP1CC, PPP1R7, PPP2CA, PPP3CA, PPP5C, PPT1, PRAP1, PRCP, PRDX1, PRDX2, PRDX3, PRDX4, PRDX5, PRDX6, PRELP, PREP, PRG2, PRG4, PRKAR1A, PRKCSH, PRL, PRNP, PROC, PROCR, PROS1, PROZ, PRRT1, PRRT2, PRRT3, PRSS1, PRSS2, PRSS23, PRSS8, PSAP, PSAT1, PSMA1, PSMA2, PSMA3, PSMA4, PSMA5, PSMA6, PSMA7, PSMB1, PSMB2, PSMB3, PSMB4, PSMB6, PSMB7, PSMB8, PSMC3, PSMC4, PSMC5, PSMD1, PSMD3, PSME1, PSME2, PTBP1, PTGDS, PTGES3, PTGR1, PTK7, PTN, PTPA, PTPN6, PTPRC, PTPRD, PTPRF, PTPRG, PTPRJ, PTPRK, PTPRM, PTPRN, PTPRN2, PTPRR, PTPRS, PTPRT, PTPRU, PTPRZ1, PTX3, PVALB, PVR, PXDN, PYCARD, PYGL, QDPR, QPCT, QSOX1, QSOX2, RAB10, RAB11A, RAB14, RAB1A, RAB1B, RAB2A, RAB3D, RAB5C, RAB6A, RAB7A, RAB8B, RAC2, RACK1, RAD23A, RAD23B, RAN, RANBP1, RAP1B, RARRES1, RARRES2, RARS1, RBBP4, RBM8A, RBMXL2, RBP4, RCN1, RCN2, RCSD1, RDX, RECK, REG1A, REG3A, RELN, RELT, RETN, REXO2, RGMA, RGMB, RGN, RHOA, RIDA, RNASE1, RNASE2, RNASE3, RNASE4, RNASE6, RNASE7, RNASET2, RNF13, RNF149, RNF167, RNH1, RNPEP, ROBO1, ROBO2, ROBO4, ROR1, RPA1, RPH3A, RPIA, RPL18, RPL18A, RPL23A, RPL30, RPL31, RPL6, RPL7, RPLP0, RPLP2, RPN2, RPS11, RPS2, RPS23, RPS25, RPS26, RPS3, RPS3A, RPS4X, RPS8, RPS9, RPSA2, RSU1, RTBDN, RTN1, RTN4, RTN4R, RTN4RL1, RTN4RL2, S100A1, S100A10, S100A11, S100A12, S100A13, S100A4, S100A6, S100A7, S100A8, S100A9, S100B, S100P, S1PR1, SAA1, SAA2, SAA4, SAMHD1, SARAF, SARS1, SBSN, SBSPON, SCAMP1, SCG2, SCG3, SCG5, SCIN, SCN1B, SCN2B, SCN3B, SCN4B, SCPEP1, SCRG1, SCRN1, SCUBE1, SCUBE2, SDC2, SDCBP, SDF4, SDK1, SDK2, SECTM1, SEL1L, SELENBP1, SELENOF, SELENOM, SELENOP, SELL, SELPLG, SEMA3A, SEMA3B, SEMA3C, SEMA3D, SEMA3F, SEMA3G, SEMA4A, SEMA4B, SEMA4C, SEMA4D, SEMA5A, SEMA6A, SEMA6B, SEMA6C, SEMA6D, SEMA7A, SEPTIN6, SEPTIN7, SERBP1, SERPINA1, SERPINA10, SERPINA12, SERPINA3, SERPINA4, SERPINA5, SERPINA6, SERPINA7, SERPINB1, SERPINB10, SERPINB12, SERPINB13, SERPINB2, SERPINB3, SERPINB4, SERPINB5, SERPINB6, SERPINB8, SERPINB9, SERPINC1, SERPIND1, SERPINE1, SERPINE2, SERPINF1, SERPINF2, SERPING1, SERPINI1, SET, SEZ6, SEZ6L, SEZ6L2, SF3A1, SF3B6, SFN, SFPQ, SFRP1, SFRP4, SFTPD, SGCE, SGSH, SH3BGRL, SH3BGRL3, SHBG, SHISA4, SHISA5, SHISA6, SHISA7, SIAE, SIGLEC14, SIGLEC7, SIL1, SIRPA, SKAP2, SKP1, SLC12A2, SLC12A5, SLC1A2, SLC22A17, SLC24A2, SLC38A10, SLC38A6, SLC39A10, SLC39A12, SLC3A2, SLC4A1, SLC5A5, SLC6A1, SLC8A1, SLC8A2, SLIT1, SLITRK1, SLITRK2, SLITRK3, SLITRK4, SLITRK5, SLITRK6, SLPI, SMOC1, SMPDL3A, SMPDL3B, SNCA, SNCB, SNCG, SND1, SNED1, SNRPB, SNRPD2, SNRPD3, SNX6, SOD1, SOD2, SOD3, SORCS1, SORCS3, SORL1, SORT1, SPARC, SPARCL1, SPINK1, SPINK5, SPINT1, SPOCK1, SPOCK2, SPOCK3, SPON1, SPON2, SPP1, SPRING1, SPRN, SPRR1B, SPRR2A, SPRR2D, SPTA1, SPTAN1, SPTB, SPTBN1, SQSTM1, SRGN, SRPRA, SRPX, SRPX2, SRSF1, SRSF2, SRSF7, SSB, SSC5D, SST, ST13, ST3GAL6, ST6GAL1, ST6GAL2, ST6GALNAC1, ST8SIA3, ST8SIA4, ST8SIA5, STAB1, STAM, STAT1, STATH, STC1, STC2, STIP1, STK4, STMN1, STMN3, STRAP, STX12, STX1B, STX7, SUB1, SUCO, SULF2, SUMF1, SUMF2, SUMO2, SUSD5, SV2B, SV2C, SVEP1, SYNCRIP, SYT1, SYT11, SYT2, TAC1, TAF15, TAF6L, TAFA1, TAFA2, TAFA5, TAGLN, TAGLN2, TAGLN3, TALDO1, TARS1, TBCA, TCEAL6, TCN1, TCN2, TCP1, TDRD6, TENM1, TENM2, TENM3, TF, TFF1, TFPI, TFRC, TGFB1, TGFB2, TGFBI, TGFBR1, TGFBR2, TGFBR3, TGM1, TGM2, TGM3, TGOLN2, THBS1, THBS2, THBS4, THSD4, THSD7A, THUMPD1, THY1, TIE1, TIMP1, TIMP2, TIMP3, TIMP4, TINAGL1, TKFC, TKT, TLN1, TM9SF3, TMED10, TMED4, TMED7, TMEFF1, TMEFF2, TMEM109, TMEM130, TMEM132A, TMEM132B, TMEM132C, TMEM132D, TMEM132E, TMEM248, TMEM25, TMEM59, TMEM59L, TMOD3, TMPO, TMPRSS5, TMSB4X, TNC, TNFAIP6, TNFRSF14, TNFRSF19, TNFRSF1A, TNFRSF1B, TNFRSF21, TNFRSF8, TNFSF12, TNFSF13, TNFSF13B, TNFSF8, TNR, TNXB, TOLLIP, TPBG, TPD52L2, TPI1, TPM1, TPM2, TPM3, TPM4, TPP1, TPPP3, TPR, TPT1, TREM2, TREX2, TRH, TRHDE, TRIL, TSC22D2, TSN, TTN, TTR, TUBA1A, TUBB, TWF1, TWF2, TWSG1, TXN, TXNDC17, TXNDC5, TXNL1, TXNRD1, TXNRD2, TYMP, TYRO3, U2AF2, UBA1, UBB, UBE2D3, UBE2I, UBE2K, UBE2L3, UBE2N, UBE2V1, UBE2V2, UBQLN1, UBQLN2, UCHL1, UFM1, UGGT1, UGP2, ULBP2, UNC5A, UNC5B, UNC5C, UNC5D, UQCC4, USO1, USP14, USP5, UTRN, VAPA, VASN, VASP, VAT1, VAT1L, VAV1, VCAM1, VCAN, VCL, VCP, VDAC1, VEGFA, VEGFC, VEGFD, VGF, VIL1, VIM, VIP, VIT, VLDLR, VMO1, VNN1, VPS26A, VPS26B, VSNL1, VSTM2A, VSTM2B, VTN, VWA1, VWC2, VWF, WARS1, WBP2, WDR1, WFDC1, WFDC2, WIF1, WSCD1, XPNPEP1, XRCC5, XRCC6, XXYLT1, XYLT1, XYLT2, YIPF3, YWHAB, YWHAE, YWHAG, YWHAH, YWHAQ, YWHAZ, ZG16, ZP2

Column: Table_2.xlsx-MAPlot_data-Unnamed_21
Genes (23): APOB, C4BPA, ECI1, FGB, FGG, H2AC20, H2BC12, INA, MAP1A, MB, MPP1, NEFL, NEFM, OLFM4, ORM1, ORM2, RPS23, RPS4X, S100A12, S100A9, SPINK1, YWHAG, YWHAZ
